Paper: PMC9522618
Gene lists read by software from the paper's tables and supplementary files (Rummagene). Names were converted to human gene symbols, whatever the organism studied; row order is not kept.

Column: etm-24-05-11616.nxml--Primer
Caption: 3,101 programmed cell death-related genes from GeneCards, resulting in six common genes (Fig. 8A; **Table V**)  Identified lncRNA-mediated ceRNAs and the intersection between programmed cell death related genes and mRNA in the ceRNA networksSUOXSEMA4CRRM2YOD1TGFBR3BACH1STRNZBTB5GLYR1DUSP10ACOX1ZNF354BZNF230PRRG4ANKIB1CXXC5FAM160B1CREB3L2HIPK1CAND1MIER1RGL1SERTAD3CPEB2RBM28MPP7GPD2CPEB4ZFYVE21TBL1XR1HIPK3
Genes (7): BACH1 GAPDH RRM2 SUOX TGFBR3 ZBTB5 ZNF354B

Column: etm-24-05-11616.nxml--A_Upregulated_differentially_expressed_mRNA
Genes (59): ABCA3 ABL1 AMDHD1 BACH1 BACH2 BANK1 BCL2L12 C8orf58 CBFA2T2 CCDC85C CCDC88A COPS8 ELP5 FUT7 GGA2 GPRASP2 GTF3C1 HBQ1 HPS4 HTRA1 IL11RA ITPKC KANK3 KAT2A KCNN4 KIF11 MAF MAP2K2 MFSD12 MYH3 NCAPG NIPSNAP1 NOG OSBPL1A PASK PLB1 PPFIA1 PPIL1 PRR3 PTX3 RBM41 SCAMP1 SHOC1 SLC39A6 SNX29 SPR SPSB2 SURF2 TFRC TGFA TRNT1 TSPAN7 TUT1 WDR46 ZBTB5 ZC3H8 ZNF174 ZNF354B ZSWIM3

Column: etm-24-05-11616.nxml--mRNA
Genes (31): ACOX1 ANKIB1 BACH1 CAND1 CPEB2 CPEB4 CREB3L2 CXXC5 DUSP10 FHIP2A GLYR1 GPD2 HIPK1 HIPK3 MIER1 MPP7 PRRG4 RBM28 RGL1 RRM2 SEMA4C SERTAD3 STRN SUOX TBL1XR1 TGFBR3 YOD1 ZBTB5 ZFYVE21 ZNF230 ZNF354B
